Source: Rummagene, which extracts columns of genes from supplementary tables. Genes are given as human symbols even where the study used another organism, and not in the table's order.

Genes (13): PDGFRA, CCL5, AIFM2, GDPD5, ZNRF3, FZD3, GPX4, ALKBH5, SLC7A11, ACSL4, TNPO1, FABP3, EIF4A1
Column: fcell-11-1160381.nxml--Targeting_gene
Caption: involving circRNAs may become a novel approach for cancer therapy (Xie and Guo, 2021) (**Table 1**)  Circular RNAs associated with ferroptosis in cancerGPX4 SLC7A11SLC7A11TNPO1FZD3GPX4ACSL4FABP3ZNRF3EIF4A1AIFM2NRF2 GPX4ALKBH5GDPD5CCL5HSPB1/p38RBFOX2 TFRCPDGFRAPRRX2, GCH1

Paper: PMC10157116
